Paper: PMC5695045
Gene lists read by software from the paper's tables and supplementary files (Rummagene). Names were converted to human gene symbols, whatever the organism studied; row order is not kept.

Column: v1.xml-Table_2-Gene
Genes (11): ACLY, ATP1A1, FLNA, FLNB, KRT18, KRT8, MCM4, NPEPPS, PPIA, PRKCSH, YBX1

Column: v1.xml-Table_3-Gene
Genes (20): AHNAK, CCT5, DYNC1H1, EEF1A2, ENO1, FLNA, HNRNPM, HSPD1, IDH1, IPO4, KPNB1, KRT18, KRT8, LGALS1, MYH9, NONO, PPIA, PSMB4, TUBB3, TUFM
